Source: Rummagene, which extracts columns of genes from supplementary tables. Genes are given as human symbols even where the study used another organism, and not in the table's order.

Genes (7): CCL2, FUZ, NUAK2, TBXT, TRIM36, VANGL1, VANGL2
Column: diagnostics-15-02289.nxml-Table_2-Gene

Paper: PMC12468087
